Paper: PMC4118298
Source: Rummagene, which extracts columns of genes from supplementary tables. Genes are given as human symbols even where the study used another organism, and not in the table's order.

Column: v1.xml-Table_1-Unnamed_0
Genes (7): F7, F2, F3, FLT3LG, F5, F8, ATP5PF
